Paper: PMC12888008
Source: Rummagene, which extracts columns of genes from supplementary tables. Genes are given as human symbols even where the study used another organism, and not in the table's order.

Column: pr5c00754.nxml-2-entry_name
Genes (52): ACAA1, ANG, ANGPTL3, APOF, ARHGAP22, ARL14, ATF5, CAP1, CFHR2, COL6A3, COQ6, CPB1, CPTP, DBNDD1, DDR2, DHPS, EIF2AK4, ESPN, FABP1, GBA3, GLB1, GUCA1B, IGF2, INSL5, ITGB1, KCNIP4, KRT20, LILRA2, LILRB3, MAGEA4, NNAT, OLFM2, PNLIPRP1, PRPF6, PRRT2, PRSS2, RCN1, REG1B, REG3A, SCGN, SLC22A16, SPACA1, TNFRSF1B, TOM1, TREM2, TRIM55, TTC9B, UBXN4, USP2, VEGFB, VSIG4, VTN

Column: pr5c00754.nxml-2-entry_name_1
Genes (52): ANKS3, ASPA, BTN3A1, BTNL3, CALR, CAMK1, CBR1, CD160, CD3E, CEACAM19, CEBPB, DEFB125, ENPP3, EPHA1, F11, F5, FBXL5, FGF8, GFAP, GSTM5, HMOX1, ICAM4, IER2, IGDCC3, IL6R, KNG1, LIN7C, MRC1, NRSN1, OLFM2, OMP, PADI1, PLIN3, PPIL2, RARRES2, S100A7A, SAR1B, SAYSD1, SERTAD3, SOX9, ST3GAL5, SURF1, TMX3, TNFRSF1B, TNFSF4, TOR1AIP1, TPD52L1, TRAPPC3, TXNDC11, WNT3A, WWOX, XAGE2

Column: pr5c00754.nxml-3-entry_name
Genes (51): ACAN, ANXA1, APOBEC3G, CAB39L, CBLIF, CBX1, CCL5, CCT8, CD33, CILP2, COL11A2, CTSA, ELANE, EMILIN3, ENO2, EPHA4, FGL1, FMOD, FXR1, H2AC11, HDAC2, HNRNPF, IBSP, IDS, ITPA, KIR2DS2, LRRC15, LRRTM2, MAGOH, NAAA, NCAN, NLGN1, NPTN, NUBP1, OMD, PLA2R1, PMEL, POSTN, PRTN3, PSMB9, RRAS, SELP, SMPDL3A, SPARC, SYTL4, THBS3, TMEM132B, TMEM132C, TMEM132D, TOP1, YWHAG

Column: pr5c00754.nxml-3-entry_name_1
Genes (52): A2M, AKR1B1, AOC3, CA11, CACNA2D3, CBX3, CCL22, CCL28, CD109, CD68, CD84, CDC42BPA, CNTN5, CSMD2, CSTPP1, CXCL6, EPHA4, FAM234B, FGFR3, FLT4, FUCA1, GPNMB, HEPACAM, HS6ST3, IGDCC4, IGF1R, LRP8, LSAMP, MATK, MFAP5, NAIF1, NTAN1, NTRK2, PGM5, PLCB1, POSTN, PPBP, PRTG, PSMD4, PTK7, PTP4A2, RAB27B, RAB38, RUNX3, SCG3, SCN3B, SEZ6L, THBS4, TMEM132A, TMOD3, TSTD1, WFDC13
